Source: Rummagene, which extracts columns of genes from supplementary tables. Genes are given as human symbols even where the study used another organism, and not in the table's order.

Genes (11): COX17, CP, MT1E, MT1F, MT1X, MT2A, SLC25A3, SOD1, UBE2D2, UBE2D3, VEGFA
Column: Table2.xlsx-copper_markers-gene

Genes (154): ACTG1, AKAP12, ALDOA, ANXA1, ANXA4, APBB1IP, B4GALT1, BCAT1, BHLHE40, BIRC3, C12orf75, CALB1, CAPZA2, CAV1, CBR1, CCL20, CCN2, CD44, CD59, CDV3, CFAP298, CHI3L1, CHMP5, CIB1, CLDN1, CLDN16, COL4A1, COMT, COX17, COXFA4L3, CP, CSTB, CTSC, CXCL1, CXCL14, CXCL2, CXCL3, CXCL8, DEFB1, ECHS1, EDN1, EFNA1, EHF, EIF1, ETS2, EZR, F3, FGF7, FTH1, G0S2, GABARAPL1, GADD45A, GALNT11, GAPDH, GBP2, GDF15, GLRX, GNG11, GPX1, GPX3, GPX4, GSTM3, HES1, HILPDA, HMGA1, HSP90AA1, HSP90AB1, HSPA1A, ICAM1, IFI30, IFITM2, IFNGR2, IGFBP1, IGFBP3, IGFBP7, IL32, IRF1, ITM2C, JPT1, KLK6, KLK8, KRT19, LAMB1, LCN2, LDHA, LDHB, LEFTY1, LGALS1, LGALS3, LITAF, LMAN2, LOX, MDM2, MET, MGLL, MIF, MT1A, MT1E, MT1F, MT1G, MT1H, MT1M, MT1X, MT2A, NAMPT, NFKBIA, NNMT, NOP10, P4HB, PAEP, PCCA, PDZK1IP1, PLAAT4, PLAU, PNRC1, PPDPF, PRDX4, PTHLH, PTTG1IP, PTX3, RAB9A, RHOA, RIMKLB, RNASET2, RPF2, RPLP0, RXFP1, S100A10, S100A11, S100A6, S100A9, SERPINB1, SGK1, SLC7A2, SOD1, SOD2, SPP1, TCIM, TFPI2, TIMP1, TM4SF1, TNF, TNFAIP6, TNFRSF12A, TOMM5, TPD52L1, TSPAN1, TUBA1C, U2AF1, UBE2D2, UBE2D3, VCAN, VEGFA, WFDC2
Column: Table2.xlsx-Active_cells_DEGS-gene

Genes (18): AOC1, AQP5, CAPS, CAPSL, CEL, CFAP276, ELAPOR1, FGF17, GPR15LG, H4C3, ITM2C, KLHDC8A, LKAAEAR1, S100A4, SCGB1A1, SCGB3A1, TFF3, TPPP3
Column: Table3.xlsx-C1_VS_C2C3_degs-gene

Genes (89): ACSL5, ANKRD33B, AQP9, BIRC3, BST2, C3, CCL20, CD74, CDKN2A, CEBPD, CFB, CHI3L1, CIITA, CLDN1, CLDN16, CP, CSF1, CXCL10, CXCL11, CXCL16, CXCL2, CXCL8, DAPL1, DHRS3, DMBT1, EHF, ELF3, EVA1C, FOLR1, FXYD3, GBP1, HLA-DMA, HLA-DOA, HLA-DPA1, HLA-DRA, HLA-DRB1, ICAM1, IFI16, IFIH1, IFIT2, IFIT3, IFITM1, IL4I1, IRF1, KRTCAP3, LCN2, LRG1, LRRC55, LTB, MT1A, MT1E, MT1F, MT1G, MT1H, MT1M, MT2A, MUC1, MX1, MYC, NPR1, NXNL2, OAS3, PDZK1IP1, PI3, PLAAT4, POU2F3, PRSS16, PSMB8, PSMB9, RERG, RSPO1, RTP4, SFN, SLC15A2, SLC34A2, SLC5A1, SNCG, SOD2, SST, TACSTD2, TAP1, TMPRSS3, TNF, TNFAIP2, TNFSF10, UNC5A, WT1, ZBTB7C, ZC3H12A
Column: Table3.xlsx-C2_VS_C1C3_degs-gene

Genes (927): A2M, ABCA1, ABHD2, ABL1, ABR, ACKR1, ACKR3, ACSL1, ACTA2, ACTG2, ACTN1, ACVRL1, ADAM12, ADAM19, ADAM33, ADAM9, ADAMTS10, ADAMTS12, ADAMTS14, ADAMTS16, ADAMTS2, ADAMTS4, ADAMTS5, ADAMTS7, ADAMTS9, ADAMTSL1, ADAMTSL2, ADGRA2, ADGRB2, ADGRF5, ADGRL4, ADH1B, ADIPOQ, ADRA1B, ADRA2A, AEBP1, AFAP1, AFAP1L2, AJAP1, AJUBA, AKAP12, AKAP13, AKT3, ALDH1A2, ALDH1A3, ALDH1B1, ALPK2, AMIGO2, AMOTL1, AMOTL2, ANGPTL1, ANGPTL2, ANGPTL4, ANKRD50, ANOS1, ANTXR1, ANTXR2, ANXA6, AOC3, APBB2, APCDD1, APLNR, APOD, AQP1, ARHGAP23, ARHGAP31, ARID5B, ARSB, ARSI, ASPN, ATP8B2, AVPR1A, AXL, B3GNT9, BARX1, BASP1, BCAR1, BCHE, BCL6B, BGN, BHLHE40, BICC1, BMERB1, BMP1, BMP4, BNC2, BTBD19, C11orf96, C1QB, C1QC, C1QTNF1, C1QTNF3, C1QTNF6, C1QTNF7, C1R, C1S, C1orf198, C3AR1, C3orf80, C5AR1, C5orf46, CACNA1C, CACNG4, CALB2, CALD1, CALU, CASTOR2, CAV1, CAVIN1, CAVIN3, CBX6, CCDC80, CCL11, CCL18, CCL19, CCL21, CCN1, CCN2, CCN4, CD14, CD163, CD209, CD248, CD276, CD36, CD53, CD93, CDC42EP3, CDH11, CDH5, CDK14, CDK6, CDKN1A, CELF2, CEMIP, CEMIP2, CERCAM, CFD, CFH, CH25H, CHN1, CHPF, CHRNA1, CHST11, CHST15, CHSY1, CHSY3, CIDEC, CILP, CILP2, CLDN1, CLDN11, CLEC2B, CLIC3, CLIC4, CLIP2, CLIP3, CLMP, CLSTN2, CLSTN3, CMKLR2, CMTM3, CNN1, CNN2, CNN3, CNRIP1, CNTN1, CNTNAP1, COL10A1, COL11A1, COL12A1, COL14A1, COL15A1, COL16A1, COL18A1, COL1A1, COL1A2, COL26A1, COL3A1, COL4A1, COL4A2, COL4A5, COL5A1, COL5A2, COL5A3, COL6A1, COL6A2, COL6A3, COL8A1, COL8A2, COLEC12, COMP, COPZ2, CPA3, CPE, CPVL, CPXM1, CPXM2, CREB3L1, CRISPLD1, CRISPLD2, CRMP1, CSDC2, CSF1R, CSF2RB, CSPG4, CST7, CTHRC1, CTIF, CTSK, CXCL12, CXCL14, CYBB, CYGB, CYP1B1, CYP26B1, CYS1, CYTH3, DAAM2, DAB2, DACT1, DACT3, DAPK1, DCHS1, DCN, DDIT4L, DDR2, DENND2A, DES, DIO2, DIP2C, DIPK1A, DKK2, DKK3, DLC1, DLL1, DLX5, DOCK11, DOCK4, DPP4, DPT, DPYSL2, DPYSL3, DSC3, DSE, DUSP1, DYSF, ECM1, ECM2, EDIL3, EDNRA, EFEMP1, EFEMP2, EFNB2, EFNB3, EFS, EGFL6, EGR1, EGR2, EGR3, EHD2, ELFN1, ELK3, ELL2, ELN, EMB, EMILIN1, EMP1, EMP3, ENC1, ENG, ENOX1, ENPP1, ENTPD7, EPAS1, EPB41L3, EPDR1, EPHA2, EPHB2, EPYC, ERRFI1, ESAM, ETS1, ETV1, EVC, EVI2A, EVI2B, EYA4, F13A1, F2R, FABP4, FADS2, FAM114A1, FAM180A, FAM20A, FAM20C, FAP, FAS, FAT1, FBLIM1, FBLN1, FBLN2, FBLN5, FBN1, FBN2, FBN3, FBXL7, FCGR2A, FCGR3A, FERMT2, FGF1, FGF18, FGF7, FGL2, FHL3, FIBIN, FILIP1L, FKBP10, FKBP14, FKBP7, FLNA, FLNC, FMO1, FMO2, FMOD, FN1, FNDC1, FNDC4, FOLR2, FOS, FOSB, FOSL2, FOXN3, FOXO1, FOXS1, FPR1, FPR3, FRMD6, FSCN1, FST, FSTL1, FSTL3, FZD1, FZD2, FZD7, GADD45B, GAL3ST4, GALNT1, GALNT10, GALNT5, GARRE1, GAS1, GAS7, GASK1B, GEM, GFPT2, GFRA1, GGT5, GIMAP6, GJA1, GJB2, GLI3, GLIPR1, GLIS2, GLT8D2, GNG11, GNG2, GOLIM4, GPC1, GPC6, GPNMB, GPR153, GPR176, GPR183, GPR4, GPR68, GPX8, GREM1, GRP, GSTT2B, GUCY1A1, GXYLT2, GYPC, GZMK, HAND2, HAS1, HAS2, HBEGF, HCK, HEG1, HEPH, HEYL, HIC1, HMCN1, HMOX1, HOPX, HOXA3, HOXA5, HSD17B6, HSPA12B, HSPA2, HSPB7, HSPB8, HSPG2, HTRA1, HTRA3, ICAM1, ID1, ID3, IFFO1, IFFO2, IGF2, IGF2R, IGFBP3, IGFBP4, IGFBP5, IGFBP6, IGFBP7, IGFL2, IGLL5, IGLON5, IL10, IL10RA, IL2RB, IL6, IL7R, INHBA, IRAG1, IRS1, IRS2, ISLR, ISM1, ITGA1, ITGA11, ITGA3, ITGA5, ITGB1, ITGB2, ITGB5, ITGBL1, ITIH5, ITM2A, JAM2, JAM3, JCAD, JPH2, KANK2, KANK4, KCNE4, KCNJ8, KCTD17, KDELR3, KDR, KIF26B, KIFC3, KIRREL1, KLF10, KLF2, KLF6, KRT17, LAIR1, LAMA4, LAMB1, LAMC1, LAMP5, LAPTM5, LATS2, LBH, LDB2, LFNG, LGALS1, LHFPL6, LIF, LIMA1, LIX1, LIX1L, LMOD1, LOX, LOXL1, LOXL2, LOXL4, LPAR1, LPL, LRATD1, LRP1, LRRC15, LRRC17, LRRC32, LRRC4B, LRRN1, LRRN2, LRRN4, LRRN4CL, LTBP2, LUM, LUZP1, LXN, LY96, LZTS1, MAF, MAFB, MAGEL2, MAN1A1, MAP1A, MAP1B, MAP4K4, MAPRE2, MARCKS, MARCO, MARVELD1, MATN3, MCAM, MDFI, MDFIC, MEDAG, MEGF10, MEGF8, MEIS3, MEOX2, MEX3B, MFAP2, MFAP4, MFAP5, MFGE8, MGP, MICAL1, MICAL2, MLLT11, MME, MMP11, MMP13, MMP14, MMP19, MMP2, MMP24, MMP9, MN1, MOXD1, MPEG1, MPRIP, MRAS, MRC1, MRC2, MRGPRF, MRTFA, MS4A4A, MS4A6A, MS4A7, MSC, MSRB3, MXRA5, MXRA8, MYADM, MYH10, MYH11, MYH9, MYL9, MYLK, MYO1B, MYO1D, MYRF, NACAD, NAV1, NBL1, NCCRP1, NCKAP5L, NCOR2, NDN, NDST1, NEDD9, NEK6, NEXN, NGFR, NID1, NID2, NKD2, NKX3-2, NLGN2, NNMT, NOG, NOTCH1, NOTCH3, NOVA2, NPNT, NR2F1, NR4A1, NR4A3, NREP, NRP1, NRP2, NT5E, NTM, NUAK1, OGN, OLFML1, OLFML2A, OLFML2B, OLFML3, OLR1, OMD, OSBPL5, OSMR, OSR2, P3H1, P3H3, P3H4, P4HA3, PALLD, PALM, PAM, PAPSS2, PARVA, PCDH12, PCDH18, PCDHGA12, PCDHGB7, PCDHGC3, PCOLCE, PCSK1N, PDGFB, PDGFC, PDGFD, PDGFRA, PDGFRB, PDGFRL, PDLIM3, PDLIM5, PDLIM7, PDPN, PDZRN3, PECAM1, PHLDA1, PHLDB1, PHLDB2, PHOSPHO1, PIEZO1, PIK3CD, PIM1, PKD2, PKIA, PLA2G2A, PLA2G7, PLAC9, PLAT, PLAU, PLAUR, PLCG1, PLEC, PLEK, PLEKHA4, PLEKHG2, PLIN1, PLIN4, PLK2, PLN, PLOD1, PLOD2, PLPP1, PLPP4, PLPPR2, PLPPR4, PLS3, PLVAP, PLXDC1, PLXDC2, PLXNA1, PLXNC1, PLXND1, PMEPA1, PMP22, PNMA2, PODN, PODNL1, PODXL, POGLUT2, POSTN, PPFIBP1, PPL, PPP1R18, PRAG1, PRDM1, PRELP, PRG4, PRICKLE1, PRKD1, PRKG1, PROCR, PROS1, PRRX1, PRSS23, PTGER2, PTGER3, PTGFRN, PTGIR, PTGIS, PTK7, PTPRC, PTPRD, PXDN, RAB31, RAI14, RARRES1, RARRES2, RASA3, RASGRF2, RASL12, RASSF2, RBFOX2, RCAN1, RCAN2, RCN3, RECK, RFLNA, RFLNB, RGCC, RGS16, RGS2, RGS4, RGS5, RHOB, RHOBTB1, RHOBTB3, RNF144A, ROBO4, ROR2, RUNX1, RUNX2, RUSC2, S100A10, S1PR1, SALL4, SASH1, SCARF2, SCD, SCG2, SCT, SDC1, SDC2, SDK1, SEC23A, SEC24D, SEMA3C, SEMA3D, SEMA5A, SEMA6A, SEMA6B, SEMA7A, SEPTIN11, SEPTIN8, SERPINE1, SERPINF1, SERPINH1, SETD7, SFRP1, SFRP2, SFRP4, SFRP5, SFXN3, SGCD, SH2B3, SH3D19, SH3PXD2A, SH3PXD2B, SH3RF3, SHANK3, SHC2, SHISA2, SHISAL1, SHROOM4, SIGLEC1, SIPA1L2, SIRPA, SKI, SLAMF8, SLC12A4, SLC12A8, SLC20A1, SLC22A17, SLC2A10, SLC2A3, SLC35D3, SLC36A1, SLC38A5, SLC7A5, SLCO2B1, SLIT2, SLIT3, SMARCA1, SMIM3, SMOC2, SMPD1, SMTN, SNAI1, SNAI2, SNED1, SOCS3, SORBS1, SORBS3, SORCS2, SOSTDC1, SOX11, SPARC, SPARCL1, SPHK1, SPOCK1, SPOCK2, SPON2, SPRED1, SPRY1, SPRY4, SPSB1, SRPX, SRPX2, SSC5D, ST6GAL2, ST8SIA2, STAB1, STARD8, STX2, SUGCT, SULF1, SULF2, SV2A, SVEP1, SVIL, SYDE1, SYNPO, SYT11, SYT8, SYTL2, TAFA5, TAGLN, TANC2, TCEAL7, TCF4, TCF7L1, TDO2, TEAD1, TENM3, TENM4, TGFB1, TGFB1I1, TGFB3, TGFBI, TGFBR2, TGM2, THBD, THBS1, THBS2, THY1, TIE1, TIMP2, TIMP3, TLN1, TLR4, TMCC3, TMEM119, TMEM130, TMEM158, TMEM176A, TMEM176B, TMEM200A, TMEM200B, TMEM204, TMEM45A, TNC, TNFAIP3, TNFAIP6, TNFRSF10D, TNFRSF1B, TNFSF4, TNRC18, TNS1, TP53INP2, TPBG, TPM1, TPM2, TPSAB1, TRAM2, TRARG1, TRIB2, TRIL, TRO, TSHZ3, TSKU, TSPAN11, TSPAN18, TSPAN9, TTYH3, TUBA1A, TUBB2A, TUBB6, TWIST1, TWIST2, UBE2QL1, UNC5B, VASH1, VAT1L, VAV2, VCAM1, VCAN, VDR, VEGFC, VGLL3, VIM, VSIG4, VSTM2L, VWF, WBP1L, WDR81, WDR86, WIPF1, WIPI1, WNT11, WNT7A, XYLT1, ZCCHC24, ZEB1, ZEB2, ZFHX4, ZFP36, ZFPM2, ZMAT3, ZNF469, ZNF521, ZNF697, ZNF853
Column: Table3.xlsx-C3_VS_C1C2_degs-gene

Genes (1031): A2M, ABCA1, ABHD2, ABL1, ABR, ACKR1, ACKR3, ACSL1, ACSL5, ACTA2, ACTG2, ACTN1, ACVRL1, ADAM12, ADAM19, ADAM33, ADAM9, ADAMTS10, ADAMTS12, ADAMTS14, ADAMTS16, ADAMTS2, ADAMTS4, ADAMTS5, ADAMTS7, ADAMTS9, ADAMTSL1, ADAMTSL2, ADGRA2, ADGRB2, ADGRF5, ADGRL4, ADH1B, ADIPOQ, ADRA1B, ADRA2A, AEBP1, AFAP1, AFAP1L2, AJAP1, AJUBA, AKAP12, AKAP13, AKT3, ALDH1A2, ALDH1A3, ALDH1B1, ALPK2, AMIGO2, AMOTL1, AMOTL2, ANGPTL1, ANGPTL2, ANGPTL4, ANKRD33B, ANKRD50, ANOS1, ANTXR1, ANTXR2, ANXA6, AOC1, AOC3, APBB2, APCDD1, APLNR, APOD, AQP1, AQP5, AQP9, ARHGAP23, ARHGAP31, ARID5B, ARSB, ARSI, ASPN, ATP8B2, AVPR1A, AXL, B3GNT9, BARX1, BASP1, BCAR1, BCHE, BCL6B, BGN, BHLHE40, BICC1, BIRC3, BMERB1, BMP1, BMP4, BNC2, BST2, BTBD19, C11orf96, C1QB, C1QC, C1QTNF1, C1QTNF3, C1QTNF6, C1QTNF7, C1R, C1S, C1orf198, C3, C3AR1, C3orf80, C5AR1, C5orf46, CACNA1C, CACNG4, CALB2, CALD1, CALU, CAPS, CAPSL, CASTOR2, CAV1, CAVIN1, CAVIN3, CBX6, CCDC80, CCL11, CCL18, CCL19, CCL20, CCL21, CCN1, CCN2, CCN4, CD14, CD163, CD209, CD248, CD276, CD36, CD53, CD74, CD93, CDC42EP3, CDH11, CDH5, CDK14, CDK6, CDKN1A, CDKN2A, CEBPD, CEL, CELF2, CEMIP, CEMIP2, CERCAM, CFAP276, CFB, CFD, CFH, CH25H, CHI3L1, CHN1, CHPF, CHRNA1, CHST11, CHST15, CHSY1, CHSY3, CIDEC, CIITA, CILP, CILP2, CLDN1, CLDN11, CLDN16, CLEC2B, CLIC3, CLIC4, CLIP2, CLIP3, CLMP, CLSTN2, CLSTN3, CMKLR2, CMTM3, CNN1, CNN2, CNN3, CNRIP1, CNTN1, CNTNAP1, COL10A1, COL11A1, COL12A1, COL14A1, COL15A1, COL16A1, COL18A1, COL1A1, COL1A2, COL26A1, COL3A1, COL4A1, COL4A2, COL4A5, COL5A1, COL5A2, COL5A3, COL6A1, COL6A2, COL6A3, COL8A1, COL8A2, COLEC12, COMP, COPZ2, CP, CPA3, CPE, CPVL, CPXM1, CPXM2, CREB3L1, CRISPLD1, CRISPLD2, CRMP1, CSDC2, CSF1, CSF1R, CSF2RB, CSPG4, CST7, CTHRC1, CTIF, CTSK, CXCL10, CXCL11, CXCL12, CXCL14, CXCL16, CXCL2, CXCL8, CYBB, CYGB, CYP1B1, CYP26B1, CYS1, CYTH3, DAAM2, DAB2, DACT1, DACT3, DAPK1, DAPL1, DCHS1, DCN, DDIT4L, DDR2, DENND2A, DES, DHRS3, DIO2, DIP2C, DIPK1A, DKK2, DKK3, DLC1, DLL1, DLX5, DMBT1, DOCK11, DOCK4, DPP4, DPT, DPYSL2, DPYSL3, DSC3, DSE, DUSP1, DYSF, ECM1, ECM2, EDIL3, EDNRA, EFEMP1, EFEMP2, EFNB2, EFNB3, EFS, EGFL6, EGR1, EGR2, EGR3, EHD2, EHF, ELAPOR1, ELF3, ELFN1, ELK3, ELL2, ELN, EMB, EMILIN1, EMP1, EMP3, ENC1, ENG, ENOX1, ENPP1, ENTPD7, EPAS1, EPB41L3, EPDR1, EPHA2, EPHB2, EPYC, ERRFI1, ESAM, ETS1, ETV1, EVA1C, EVC, EVI2A, EVI2B, EYA4, F13A1, F2R, FABP4, FADS2, FAM114A1, FAM180A, FAM20A, FAM20C, FAP, FAS, FAT1, FBLIM1, FBLN1, FBLN2, FBLN5, FBN1, FBN2, FBN3, FBXL7, FCGR2A, FCGR3A, FERMT2, FGF1, FGF17, FGF18, FGF7, FGL2, FHL3, FIBIN, FILIP1L, FKBP10, FKBP14, FKBP7, FLNA, FLNC, FMO1, FMO2, FMOD, FN1, FNDC1, FNDC4, FOLR1, FOLR2, FOS, FOSB, FOSL2, FOXN3, FOXO1, FOXS1, FPR1, FPR3, FRMD6, FSCN1, FST, FSTL1, FSTL3, FXYD3, FZD1, FZD2, FZD7, GADD45B, GAL3ST4, GALNT1, GALNT10, GALNT5, GARRE1, GAS1, GAS7, GASK1B, GBP1, GEM, GFPT2, GFRA1, GGT5, GIMAP6, GJA1, GJB2, GLI3, GLIPR1, GLIS2, GLT8D2, GNG11, GNG2, GOLIM4, GPC1, GPC6, GPNMB, GPR153, GPR15LG, GPR176, GPR183, GPR4, GPR68, GPX8, GREM1, GRP, GSTT2B, GUCY1A1, GXYLT2, GYPC, GZMK, H4C3, HAND2, HAS1, HAS2, HBEGF, HCK, HEG1, HEPH, HEYL, HIC1, HLA-DMA, HLA-DOA, HLA-DPA1, HLA-DRA, HLA-DRB1, HMCN1, HMOX1, HOPX, HOXA3, HOXA5, HSD17B6, HSPA12B, HSPA2, HSPB7, HSPB8, HSPG2, HTRA1, HTRA3, ICAM1, ID1, ID3, IFFO1, IFFO2, IFI16, IFIH1, IFIT2, IFIT3, IFITM1, IGF2, IGF2R, IGFBP3, IGFBP4, IGFBP5, IGFBP6, IGFBP7, IGFL2, IGLL5, IGLON5, IL10, IL10RA, IL2RB, IL4I1, IL6, IL7R, INHBA, IRAG1, IRF1, IRS1, IRS2, ISLR, ISM1, ITGA1, ITGA11, ITGA3, ITGA5, ITGB1, ITGB2, ITGB5, ITGBL1, ITIH5, ITM2A, ITM2C, JAM2, JAM3, JCAD, JPH2, KANK2, KANK4, KCNE4, KCNJ8, KCTD17, KDELR3, KDR, KIF26B, KIFC3, KIRREL1, KLF10, KLF2, KLF6, KLHDC8A, KRT17, KRTCAP3, LAIR1, LAMA4, LAMB1, LAMC1, LAMP5, LAPTM5, LATS2, LBH, LCN2, LDB2, LFNG, LGALS1, LHFPL6, LIF, LIMA1, LIX1, LIX1L, LMOD1, LOX, LOXL1, LOXL2, LOXL4, LPAR1, LPL, LRATD1, LRG1, LRP1, LRRC15, LRRC17, LRRC32, LRRC4B, LRRC55, LRRN1, LRRN2, LRRN4, LRRN4CL, LTB, LTBP2, LUM, LUZP1, LXN, LY96, LZTS1, MAF, MAFB, MAGEL2, MAN1A1, MAP1A, MAP1B, MAP4K4, MAPRE2, MARCKS, MARCO, MARVELD1, MATN3, MCAM, MDFI, MDFIC, MEDAG, MEGF10, MEGF8, MEIS3, MEOX2, MEX3B, MFAP2, MFAP4, MFAP5, MFGE8, MGP, MICAL1, MICAL2, MLLT11, MME, MMP11, MMP13, MMP14, MMP19, MMP2, MMP24, MMP9, MN1, MOXD1, MPEG1, MPRIP, MRAS, MRC1, MRC2, MRGPRF, MRTFA, MS4A4A, MS4A6A, MS4A7, MSC, MSRB3, MT1A, MT1E, MT1F, MT1G, MT1H, MT1M, MT2A, MUC1, MX1, MXRA5, MXRA8, MYADM, MYC, MYH10, MYH11, MYH9, MYL9, MYLK, MYO1B, MYO1D, MYRF, NACAD, NAV1, NBL1, NCCRP1, NCKAP5L, NCOR2, NDN, NDST1, NEDD9, NEK6, NEXN, NGFR, NID1, NID2, NKD2, NKX3-2, NLGN2, NNMT, NOG, NOTCH1, NOTCH3, NOVA2, NPNT, NPR1, NR2F1, NR4A1, NR4A3, NREP, NRP1, NRP2, NT5E, NTM, NUAK1, NXNL2, OAS3, OGN, OLFML1, OLFML2A, OLFML2B, OLFML3, OLR1, OMD, OSBPL5, OSMR, OSR2, P3H1, P3H3, P3H4, P4HA3, PALLD, PALM, PAM, PAPSS2, PARVA, PCDH12, PCDH18, PCDHGA12, PCDHGB7, PCDHGC3, PCOLCE, PCSK1N, PDGFB, PDGFC, PDGFD, PDGFRA, PDGFRB, PDGFRL, PDLIM3, PDLIM5, PDLIM7, PDPN, PDZK1IP1, PDZRN3, PECAM1, PHLDA1, PHLDB1, PHLDB2, PHOSPHO1, PI3, PIEZO1, PIK3CD, PIM1, PKD2, PKIA, PLA2G2A, PLA2G7, PLAAT4, PLAC9, PLAT, PLAU, PLAUR, PLCG1, PLEC, PLEK, PLEKHA4, PLEKHG2, PLIN1, PLIN4, PLK2, PLN, PLOD1, PLOD2, PLPP1, PLPP4, PLPPR2, PLPPR4, PLS3, PLVAP, PLXDC1, PLXDC2, PLXNA1, PLXNC1, PLXND1, PMEPA1, PMP22, PNMA2, PODN, PODNL1, PODXL, POGLUT2, POSTN, POU2F3, PPFIBP1, PPL, PPP1R18, PRAG1, PRDM1, PRELP, PRG4, PRICKLE1, PRKD1, PRKG1, PROCR, PROS1, PRRX1, PRSS16, PRSS23, PSMB8, PSMB9, PTGER2, PTGER3, PTGFRN, PTGIR, PTGIS, PTK7, PTPRC, PTPRD, PXDN, RAB31, RAI14, RARRES1, RARRES2, RASA3, RASGRF2, RASL12, RASSF2, RBFOX2, RCAN1, RCAN2, RCN3, RECK, RERG, RFLNA, RFLNB, RGCC, RGS16, RGS2, RGS4, RGS5, RHOB, RHOBTB1, RHOBTB3, RNF144A, ROBO4, ROR2, RSPO1, RTP4, RUNX1, RUNX2, RUSC2, S100A10, S100A4, S1PR1, SALL4, SASH1, SCARF2, SCD, SCG2, SCGB1A1, SCGB3A1, SCT, SDC1, SDC2, SDK1, SEC23A, SEC24D, SEMA3C, SEMA3D, SEMA5A, SEMA6A, SEMA6B, SEMA7A, SEPTIN11, SEPTIN8, SERPINE1, SERPINF1, SERPINH1, SETD7, SFN, SFRP1, SFRP2, SFRP4, SFRP5, SFXN3, SGCD, SH2B3, SH3D19, SH3PXD2A, SH3PXD2B, SH3RF3, SHANK3, SHC2, SHISA2, SHISAL1, SHROOM4, SIGLEC1, SIPA1L2, SIRPA, SKI, SLAMF8, SLC12A4, SLC12A8, SLC15A2, SLC20A1, SLC22A17, SLC2A10, SLC2A3, SLC34A2, SLC35D3, SLC36A1, SLC38A5, SLC5A1, SLC7A5, SLCO2B1, SLIT2, SLIT3, SMARCA1, SMIM3, SMOC2, SMPD1, SMTN, SNAI1, SNAI2, SNCG, SNED1, SOCS3, SOD2, SORBS1, SORBS3, SORCS2, SOSTDC1, SOX11, SPARC, SPARCL1, SPHK1, SPOCK1, SPOCK2, SPON2, SPRED1, SPRY1, SPRY4, SPSB1, SRPX, SRPX2, SSC5D, SST, ST6GAL2, ST8SIA2, STAB1, STARD8, STX2, SUGCT, SULF1, SULF2, SV2A, SVEP1, SVIL, SYDE1, SYNPO, SYT11, SYT8, SYTL2, TACSTD2, TAFA5, TAGLN, TANC2, TAP1, TCEAL7, TCF4, TCF7L1, TDO2, TEAD1, TENM3, TENM4, TFF3, TGFB1, TGFB1I1, TGFB3, TGFBI, TGFBR2, TGM2, THBD, THBS1, THBS2, THY1, TIE1, TIMP2, TIMP3, TLN1, TLR4, TMCC3, TMEM119, TMEM130, TMEM158, TMEM176A, TMEM176B, TMEM200A, TMEM200B, TMEM204, TMEM45A, TMPRSS3, TNC, TNF, TNFAIP2, TNFAIP3, TNFAIP6, TNFRSF10D, TNFRSF1B, TNFSF10, TNFSF4, TNRC18, TNS1, TP53INP2, TPBG, TPM1, TPM2, TPPP3, TPSAB1, TRAM2, TRARG1, TRIB2, TRIL, TRO, TSHZ3, TSKU, TSPAN11, TSPAN18, TSPAN9, TTYH3, TUBA1A, TUBB2A, TUBB6, TWIST1, TWIST2, UBE2QL1, UNC5A, UNC5B, VASH1, VAT1L, VAV2, VCAM1, VCAN, VDR, VEGFC, VGLL3, VIM, VSIG4, VSTM2L, VWF, WBP1L, WDR81, WDR86, WIPF1, WIPI1, WNT11, WNT7A, WT1, XYLT1, ZBTB7C, ZC3H12A, ZCCHC24, ZEB1, ZEB2, ZFHX4, ZFP36, ZFPM2, ZMAT3, ZNF469, ZNF521, ZNF697, ZNF853
Column: Table3.xlsx-Cluster_deg_res-LKAAEAR1

Genes (24): AKAP12, ARSI, CACNA1C, CCDC80, CH25H, COL8A2, CXCL11, DACT3, ELK3, EMP1, FZD1, GALNT10, GAS1, GFPT2, KIF26B, PI3, PRSS16, SH3RF3, SORCS2, SYDE1, TGFBI, TIMP3, ZCCHC24, ZFHX4
Column: Table5.xlsx-cox_res-gene

Genes (6): AKAP12, CXCL11, GALNT10, GAS1, PI3, PRSS16
Column: Table5.xlsx-Lasso_res-symbol; Table6.xlsx-corrdata-gene; Table6.xlsx-corrp-gene; Table12.xlsx-Primers-Unnamed_2; Table12.xlsx-Antibody-Unnamed_2

Genes (197): ACY3, ADAM12, AEBP1, AKAP19, APOBEC3G, APOL1, APOL3, APOL6, ASRGL1, B2M, BATF2, BST2, BTN3A2, BTN3A3, CALB2, CAVIN1, CBR3, CCDC80, CCL5, CCL8, CCN2, CCND1, CD74, CDH11, CEACAM1, CHODL, CLDN6, CLDN9, CMPK2, COL11A1, COL1A1, COL26A1, COL3A1, COL5A1, COL5A2, COL6A1, COL6A2, COL6A3, COL8A1, CRISPLD2, CTHRC1, CTSS, CXCL10, CXCL11, CXCL12, CXCL13, CXCL14, CXCL17, CXCL9, CYP4B1, DCN, DDX60, DES, ELAPOR1, EMILIN1, ESR1, ETV7, FBN3, FBXO2, FGF18, FLNC, FSCN1, FXYD7, GAS1, GBP1, GBP4, GBP5, GJB1, GLIS2, GMNC, GMPR, HERC5, HERC6, HIF3A, HLA-A, HLA-B, HLA-C, HLA-DMA, HLA-DMB, HLA-DOA, HLA-DOB, HLA-DPA1, HLA-DPB1, HLA-DQA1, HLA-DQB1, HLA-DRA, HLA-DRB1, HLA-DRB5, HLA-E, HLA-F, HMGA2, IDO1, IFI16, IFI27, IFI35, IFI44, IFI44L, IFI6, IFIH1, IFIT1, IFIT2, IFIT3, IGF2, IGFBP6, IRF1, ISG15, KRT17, KRT4, KRT6A, LAMP3, LGALS9, LOX, LOXL2, LRRC15, LRRN4, LUM, LYPD2, MFAP2, MFAP4, MFAP5, MICB, MMP11, MMP2, MX1, MXRA8, MYRF, NMI, NQO1, NTN4, OAS1, OAS2, OAS3, OASL, OVGP1, PARP10, PARP12, PARP14, PARP9, PCOLCE, PDPN, PI3, PIK3R3, PKHD1L1, PLAAT4, PLSCR1, PMEPA1, PNOC, POSTN, PRSS16, PSMB8, PSMB9, PTGIS, PTX3, PXDN, RARRES2, RCN3, RIGI, RSAD2, RTP4, SAMD9, SAMD9L, SCARF2, SCGB2A1, SECTM1, SERPINE1, SFRP2, SLC15A2, SLC15A3, SLIT3, SPARC, SPDEF, SPOCK2, STAT1, TAP1, TAP2, TAPBP, TGM1, TGM2, THBS2, THY1, TIMP3, TMEM100, TMPRSS3, TNFSF10, TRIM14, TRIM22, TSPAN18, UBD, UBE2L6, UPK2, VAV3, VCAN, VSTM2L, VTCN1, WARS1, WNT10A, WNT11
Column: Table7.xlsx-Risk_degs_res-gene

Genes (26): ADCY10, APLP2, BDP1, C7, CACNA1S, CFH, DCAF4L1, DNM1L, DOP1B, FAT4, FRYL, HECTD3, KIFC1, MAP1B, MYO5B, PKN1, PLXNC1, ROBO3, SHROOM3, SIGLEC8, SMARCA4, TICRR, TRERF1, TSHZ1, ZNF106, ZNF12
Column: Table9.xlsx-mafCompare_High_VS_Low-Hugo_Symbol

Paper: PMC11588705 (part 2 of 2)
